Source: Rummagene, which extracts columns of genes from supplementary tables. Genes are given as human symbols even where the study used another organism, and not in the table's order.

Genes (6): DDX5 DHX9 DDX21 DDX39B DHX37 DDX6
Column: v1.xml-Table_1-DExD_H_member

Paper: PMC13755714
